Paper: PMC12053258
Gene lists read by software from the paper's tables and supplementary files (Rummagene). Names were converted to human gene symbols, whatever the organism studied; row order is not kept.

Column: bmr.0201.nxml-Table_1-Gene
Genes (5): TIMP1 COL1A1 COL3A1 MMP1 GAPDH
